Paper: PMC9506377
Gene lists read by software from the paper's tables and supplementary files (Rummagene). Names were converted to human gene symbols, whatever the organism studied; row order is not kept.

Column: viruses-14-01986.nxml--Gene_Targeted
Genes (9): EIF2AK2 IFIT2 MX1 ISG20 ADAR IRF1 IRF7 ZC3HAV1 OAS2
